Paper: PMC12684304
Gene lists read by software from the paper's tables and supplementary files (Rummagene). Names were converted to human gene symbols, whatever the organism studied; row order is not kept.

Column: MEC-34-e17566-s001.xlsx-Table_S3-Table_S3_Candidate_gene_list_for_body_size_in_canids_and_coat_colour_pattern_in_domestic_cats
Genes (24): R3HDM1 ADAMTSL3 IGSF1 LCORL TBX19 MITF SMAD2 THBS2 ASCL4 IGF2BP2 STC2 MC1R ADAMTS9 OGFRL1 GHR SMOC2 IGF1R DKK4 HNF4G HMGA2 LVRN ASIP IGF1 ZNF608

Column: MEC-34-e17566-s001.xlsx-Table_S4-Unnamed_7
Genes (10): ASIP MC1R SMOC2 GHR ASCL4 ADAMTS9 THBS2 ADAMTSL3 IGSF10 LCORL
